Paper: PMC12376675 (part 1 of 2)
Gene lists read by software from the paper's tables and supplementary files (Rummagene). Names were converted to human gene symbols, whatever the organism studied; row order is not kept.

Column: ADVS-12-e01284-s001.xlsx-Figure_1C-OVERLAP_GENES
Genes (345): ABCC1, ABCC4, ACTG1, ACTN4, ADAM17, ADGRG6, ADRB2, ADRM1, AGO2, AGPAT3, AHCY, AHDC1, AHNAK, AKAP1, ANKRD11, AP1B1, APP, ARFGAP3, ARHGEF16, ARHGEF18, ARHGEF26, ARL8A, ARRB1, ASCC2, ASPH, ASS1, ATF3, ATG101, ATG16L2, BCAR1, BCL2L1, BCL3, BCL6, BCL9L, BCOR, BDH1, BICD2, BRCA2, BRD1, BRD3, C19orf12, C1QTNF6, CAMK2N1, CANT1, CAPN2, CASZ1, CBX8, CCDC12, CCDC124, CCDC57, CCDC85C, CCDC88C, CD9, CDC42EP4, CDCA4, CDH1, CDK2AP1, CFAP100, CHD2, CHD9, CLDN12, CMIP, COL9A3, COMT, CPEB4, CPLX1, CS, CSNK1D, CSNK1E, CSRNP1, CSRP1, CTBP2, CTNNBIP1, CTNND1, CTSB, CTSH, CTTN, CXXC5, CYB561, CYB5A, CYREN, CYTH3, DAZAP1, DENND1B, DENND2B, DGAT2, DIS3L2, DLG5, DNAJB1, DNAJB12, DNAJB6, DOT1L, DPAGT1, DUSP1, DUSP2, DUSP28, DYNC1H1, EDN2, EEFSEC, EEIG1, EFNA3, EHF, ELAVL1, ELF3, ELL, EPHX1, EPOR, ETF1, FAAP20, FAM110A, FAM193B, FAM53B, FBRSL1, FEM1A, FHOD1, FKBP4, FLNB, FNBP1, FOS, FOSB, GALNT10, GIT1, GLI4, GNAI1, GNG7, GPRC5C, GRB10, GRHL2, GSE1, GTF2IRD1, GTPBP4, HNRNPAB, HNRNPD, HNRNPUL1, HS1BP3, HS6ST1, HSPB1, IBA57, ID2, ID3, IER5L, IGF1R, IL6R, IL6ST, IPPK, IREB2, IRF1, ITGB1, ITPK1, ITPRIP, JADE2, JPT1, JUP, KIAA1671, KIF22, KLF16, KMT5A, KRT19, KRT7, LAMA5, LAMB2, LDB1, LIMK1, LLGL2, LMO4, LRRFIP1, MACROH2A1, MANF, MAP2K3, MAP3K12, MARK2, MBP, MCRIP2, MDH2, MED1, MED26, MEGF6, MELTF, MGLL, MIDEAS, MIEF1, MIF, MLLT1, MLPH, MPV17, MXRA8, MYH9, MYO1C, NCOR2, NDST1, NDUFS7, NECTIN1, NECTIN4, NEDD4L, NFIB, NFIX, NHSL3, NIBAN2, NOTCH1, NR1D1, NR2F1, NUP210, NXT1, OSBPL2, P4HB, PACSIN2, PACSIN3, PAK4, PC, PDE12, PDRG1, PDXK, PDZK1IP1, PEF1, PEX14, PFDN4, PGPEP1, PIEZO1, PIP5K1C, PLCG1, PLEKHF1, PLEKHG6, PPCDC, PPFIA2, PPIF, PPP1R15B, PPP1R9B, PRDM15, PRKCI, PSEN2, PTBP1, PTPA, PTPN11, PTPRF, PWWP2B, PXN, PYGB, RAB11B, RAB17, RAB7A, RAI1, RALGDS, RAP1GAP2, RARA, REPIN1, REV1, RGS3, RHBDF2, RIN3, RNF126, RPH3AL, RPL14, RPL22, RPL5, RPN1, RPS16, RPS21, RXRA, SACK1F, SAR1B, SBNO2, SCUBE1, SCYL3, SDC1, SDC4, SEMA3B, SEMA3F, SEPTIN9, SERTAD3, SFPQ, SFSWAP, SHB, SHROOM1, SIK3, SKI, SLC12A7, SLC22A3, SLC25A1, SLC25A10, SLC2A1, SLC35F6, SLC51A, SLC66A2, SLC6A11, SLC9A1, SLCO4A1, SMAD3, SMARCA4, SNED1, SP2, SPATA13, SPDEF, SPECC1L, SPG7, SQSTM1, SRCIN1, SRXN1, SSBP3, ST14, STK11, SYT7, TAOK1, TBC1D2B, TBC1D8, TBCD, TCP11L2, TECR, TFEB, THRAP3, TK2, TKT, TLE5, TLK2, TM9SF4, TMEM8B, TNIP1, TOP1, TPD52L2, TRABD, TRAPPC9, TRIB1, TSC1, TSKU, TSPAN14, TUG1, UBAP1, UBE2E1, UBTF, UNC5B, UPF1, VANGL1, WBP2, WEE1, WSB2, WWC1, XPO1, YTHDF1, ZBTB16, ZBTB7A, ZC3H12A, ZFP36, ZKSCAN1, ZMYND8, ZNF747, ZNF787

Column: ADVS-12-e01284-s001.xlsx-Figure_1C-CLOSEST_GENE
Genes (611): ABCC1, ABCC4, ABCF3, ABHD11, ACO2, ACSS3, ACTG1, ACTL10, ACTN4, ADAM17, ADGRG6, ADORA2A, ADRB2, ADRM1, AGO2, AGPAT3, AHCY, AHDC1, AHNAK, AKAP1, ALAS1, ALDH1A3, ALPP, ANKRD11, ANKRD13A, ANKRD13D, AP1B1, AP1G2, APP, ARFGAP3, ARFIP2, ARFRP1, ARHGAP28, ARHGEF16, ARHGEF18, ARL10, ARL8A, ARRB1, ARRDC1, ASB7, ASPH, ASS1, ATF3, ATG101, ATG16L2, ATG9B, ATOSB, ATP5PD, ATP6V0B, ATP6V0C, ATRAID, ATXN7L3, B3GAT3, B3GNT2, BCAR1, BCCIP, BCL2L1, BCL3, BCL6, BCL9L, BCOR, BDH1, BICD2, BRCA2, BRD1, BRD3, BRI3, BRICD5, C12orf76, C16orf86, C19orf12, C19orf25, C1QTNF6, C9orf50, CACNG4, CAMK2G, CAMK2N1, CANT1, CAPN15, CAPN2, CASTOR1, CASZ1, CBX8, CCDC12, CCDC124, CCDC136, CCDC57, CCDC85C, CCDC88C, CCNK, CD2BP2, CD9, CDC25B, CDCA4, CDH1, CDK2AP1, CDK5R1, CELSR1, CFAP100, CHCHD4, CHD9, CIB1, CIC, CIMAP1B, CISH, CKB, CLCN7, CLDN12, CMIP, CNOT12, COMT, COX4I1, COX4I2, CPEB4, CPSF4L, CPTP, CRACR2B, CRIP2, CRYBB3, CS, CSNK1D, CSNK1E, CSRNP1, CSRP1, CTBP2, CTNNBIP1, CTNND1, CTSB, CTSD, CTSH, CTTN, CXXC5, CYB561, CYB5A, CYC1, CYREN, CYTH3, DAPK3, DAZAP1, DDA1, DDX41, DDX54, DENND1B, DGAT2, DHX36, DLG5, DNAJB1, DNAJB12, DNAJB6, DNAJC5, DNASE1L3, DOT1L, DPAGT1, DPH1, DUS1L, DUSP1, DUSP2, DUSP28, DUSP8, DYNC1H1, DYNLL1, DYNLT4, DYRK1B, EDN2, EEIG1, EFNA3, EFTUD2, EHF, ELAVL1, ELF3, ELL, EMC9, EME2, EMG1, ENTR1, EPHX1, EPOR, EPS15, ETF1, ETFB, FAAP20, FAM110A, FAM53B, FANCA, FASTK, FBRSL1, FBXO31, FEM1A, FEN1, FHDC1, FHOD1, FKBP2, FKBP4, FNBP1, FOS, FOSB, FRS3, FXYD3, GADD45B, GALNT10, GALNT2, GATAD2A, GCHFR, GDF15, GDI1, GEMIN4, GIGYF1, GIT1, GLI4, GMPPB, GNAI1, GPRC5C, GRB10, GRHL2, GSE1, GSK3A, GTF2IRD1, GTPBP4, HAGHL, HIP1R, HMGA1, HMOX2, HNRNPAB, HNRNPD, HNRNPUL1, HS1BP3, HS6ST1, HSD11B2, HSPB1, IBA57, ID2, ID3, IER2, IER5, IER5L, IFT140, IGF1R, IGLL1, IL6R, IL6ST, INTS5, IPPK, IREB2, IRF1, ITGB1, ITPRIP, JADE2, JPT1, JUNB, JUP, KAT8, KIF22, KIFC2, KLF16, KLHL17, KMT5A, KRABD5, KRT19, KRT7, KRT80, LAMA5, LAMB2, LAMTOR2, LDB1, LDHD, LEFTY1, LGALS2, LGMN, LIMK1, LLGL2, LMO4, LNX2, LRFN4, LRRC45, LRRFIP1, LYL1, LYPLA2, MACROH2A1, MAFB, MAMDC4, MANF, MAP2K3, MAP3K12, MAP7D1, MAPK11, MAPKAPK5, MARCHF9, MARCKSL1, MARK2, MAU2, MBP, MCL1, MCRIP2, MDH2, MED1, MED26, MELTF, MESP2, MGLL, MICAL1, MIDEAS, MIDN, MIEF1, MIF, MLLT1, MLPH, MLX, MNMIP1, MPDU1, MPV17, MRM1, MROH6, MRPL37, MRPL49, MTFR1L, MTSS2, MXRA8, MYH9, MYO1C, NBEAL2, NDST1, NDUFA7, NDUFAF3, NDUFB7, NDUFS7, NDUFS8, NECTIN1, NECTIN4, NEDD4L, NEMP1, NFIB, NFKB2, NFKBIA, NHERF1, NHSL3, NIBAN2, NOTCH1, NPDC1, NPRL2, NPTX1, NR1D1, NR2F1, NR4A1, NUDT18, NUDT8, NUP210, NXT1, OGFOD2, OR1D5, OSBPL2, OVOL1, P2RY11, P4HB, PACSIN2, PACSIN3, PAK4, PAQR4, PBX4, PC, PCGF2, PDE12, PDRG1, PDXK, PDZK1IP1, PEDS1, PEF1, PER3, PEX14, PFDN4, PGAP2, PGAP6, PGPEP1L, PHKG2, PIEZO1, PIGV, PIK3IP1, PIP5K1C, PLAGL2, PLCG1, PLEC, PLEKHF1, PLEKHG6, PMEL, PMEPA1, PNKD, PNPO, POLR2E, PPCDC, PPFIA3, PPIF, PPOX, PPP1R15B, PPP1R3E, PPP1R9B, PPP2R2D, PRDM15, PRELID1, PRELID3B, PRKCI, PRMT1, PROSER2, PRR12, PRRC2B, PSCA, PSEN2, PSMC3, PSME3, PTBP1, PTDSS1, PTPA, PTPN11, PTPRF, PUF60, PWWP2B, PXN, PYCR3, PYGB, RAB11B, RAB17, RAB34, RAB7A, RABL6, RAD23A, RAI1, RALGDS, RARA, RCC1, RCCD1, RECQL4, REPIN1, REV1, RFLNA, RGS3, RHBDF2, RHBDL1, RNF126, RNF181, RNF213, RNPS1, RORC, RPH3AL, RPL14, RPL18, RPL22, RPL29, RPL36, RPL5, RPL8, RPN1, RPS16, RPS21, RRAS, RTL10, RXRA, SACK1F, SACK1H, SAR1B, SART3, SBNO1, SBNO2, SCUBE1, SCYL1, SCYL3, SDC1, SDC4, SEC22C, SEC61A1, SEMA3B, SEMA3F, SEPTIN9, SERTAD3, SFPQ, SFSWAP, SH3TC2, SHB, SHROOM1, SIK3, SIRT7, SKI, SLC12A7, SLC16A3, SLC19A1, SLC22A3, SLC25A1, SLC25A10, SLC25A25, SLC25A45, SLC34A3, SLC35E1, SLC35F6, SLC35G6, SLC48A1, SLC50A1, SLC51A, SLC66A2, SLC67A1, SLC6A11, SLC6A8, SLC75A1, SLC9A1, SLCO4A1, SMAD3, SMARCA4, SNAP47, SNED1, SNX22, SP2, SPATA13, SPATA20, SPATA2L, SPATC1L, SPDEF, SPG7, SQSTM1, SRCIN1, SRP9, SRXN1, SSBP3, ST14, STK11, STK40, SURF2, SYPL1, SYT7, TAOK1, TAX1BP3, TBC1D2B, TBC1D8, TBX6, TCP11L2, TEF, TEX44, TFEB, THOC6, THOP1, THRA, THRAP3, TK1, TK2, TKFC, TKT, TLE5, TLK2, TM9SF4, TMC6, TMEM127, TMEM129, TMEM147, TMEM259, TMEM88, TMEM89, TMEM8B, TNFAIP1, TNIP1, TOP1, TPP1, TRABD, TRAF4, TRAPPC14, TRAPPC9, TRIB1, TRIM46, TRIP10, TRMT2A, TSC1, TSKU, TSPAN14, TUBA4B, TUBG2, TUG1, TUT1, U2AF1L4, UBAP1, UBE2E1, UBE2M, UBE3B, UBIAD1, UBL4A, UBTF, UCKL1, UNC5B, UPF1, UQCR10, USP3, VANGL1, VASN, VGF, WASF2, WBP2, WEE1, WSB2, WWC1, XAB2, XPO1, XRCC3, YTHDF1, ZBTB16, ZBTB7A, ZBTB7B, ZC2HC1C, ZC3H12A, ZFP36, ZKSCAN1, ZMIZ1, ZNF580, ZNF653, ZNF747, ZNF750, ZNF778, ZNF787, ZNF853

Column: ADVS-12-e01284-s001.xlsx-Figure_1D-SE_TFs
Genes (44): ATF3, BCL6, CIC, EHF, ELF3, FOS, FOSB, GRHL2, ID2, ID3, IRF1, JUNB, KLF16, LYL1, MAFB, MESP2, MLX, NFIB, NFKB2, NR1D1, NR2F1, NR4A1, OVOL1, PBX4, PLAGL2, PRDM15, RARA, RORC, RXRA, SMAD3, SP2, SPDEF, TBX6, TEF, TFEB, THRA, UBTF, ZBTB16, ZBTB4, ZBTB7A, ZBTB7B, ZKSCAN1, ZNF580, ZNF653

Column: ADVS-12-e01284-s001.xlsx-Figure_3I-BCL6_cut_tag_binding_KD_BCL6_down-regulated_genes
Genes (1128): ABCB8, ABCG1, ABHD14B, ABHD17C, ABHD8, ABTB1, ACAA1, ACBD3, ACD, ACOT8, ACSF2, ACSM3, ACSS1, ACTB, ACYP1, AEN, AFMID, AGAP3, AIP, AKAP8L, AKIRIN1, ALDH2, AMHR2, AMPD2, ANAPC11, ANG, ANGEL1, ANKRD10, ANKRD13D, ANKRD22, ANKRD9, ANKS6, ANXA5, AOC2, AP2S1, APEX2, APLP1, APMAP, APOBEC3B, APOD, APOO, ARAF, ARCN1, ARF5, ARG2, ARHGAP35, ARHGAP6, ARL1, ARPC5, ARRB1, ARRDC1, ASNS, ASPHD1, ASRGL1, ATAD2, ATAD3A, ATF3, ATF4, ATG4D, ATP13A2, ATP1B1, ATP1B3, ATP6AP2, ATP6V1E1, ATRAID, ATXN2L, AUNIP, AURKB, BABAM1, BACE1, BAD, BAK1, BAP1, BCAT1, BCL2L12, BCL2L14, BCL6, BEX2, BEX4, BEX5, BIRC5, BLOC1S1, BLOC1S3, BLVRA, BLVRB, BMP7, BMP8B, BNIP1, BPGM, BRD2, BRICD5, BTG3, BTN3A2, BUB1, C12orf76, C16orf86, C18orf54, C19orf25, C19orf81, C1D, C1QL4, C1orf210, C1orf216, C1orf52, C4orf46, C6orf120, C8orf33, CA8, CACNA2D2, CAMK1, CAMSAP3, CAMTA2, CAPN5, CATSPERQ, CBL, CBX1, CBX4, CCDC12, CCDC124, CCDC167, CCDC34, CCDC59, CCDC61, CCDC69, CCDC74A, CCDC9, CCDC92, CCHCR1, CCL2, CCL20, CCM2, CCM2L, CCNA2, CCNB1, CCNB1IP1, CCNB2, CCND3, CCNG1, CCNO, CCT7, CCT8, CCZ1, CD55, CD70, CD81, CDC20, CDC26, CDC45, CDC6, CDK1, CDK18, CDK2, CDK2AP1, CDK2AP2, CDKN1B, CDKN1C, CDKN2C, CDKN2D, CDKN3, CDON, CDR2L, CENPA, CENPH, CENPM, CENPO, CENPW, CEP152, CEP55, CEP89, CERS5, CFL1, CHAC1, CHCHD10, CHCHD2, CHCHD5, CHMP3, CHP1, CHRNE, CHST12, CHUK, CIB2, CISD1, CIZ1, CKAP2L, CKAP5, CKMT1A, CKMT1B, CKS1B, CKS2, CLDN3, CLDN4, CLEC11A, CLEC7A, CLGN, CLK1, CLK4, CLPP, CLTB, CMC2, CMTM8, CNIH2, CNNM2, CNOT8, CNTLN, CNTROB, COL1A1, COMMD7, COMTD1, COPE, COPRS, COQ10B, CORO1A, CORO2A, COX14, COX4I1, COX5A, COX5B, COX6A1, COX6B1, COX6C, COX7A2, COX7C, COX8A, CPAP, CRAT, CREBZF, CRIPT, CRKL, CRTC2, CRYZ, CS, CSGALNACT2, CSRNP1, CSTA, CTBP1, CTDSP2, CTSK, CTSV, CUTA, CYCS, CYFIP1, CYP27B1, CYSTM1, DAP, DBF4B, DBT, DCK, DCLRE1B, DCXR, DDB2, DDC, DDIT3, DDIT4, DEDD2, DEF6, DEGS1, DENND3, DEPDC4, DERL3, DGKA, DHCR24, DHPS, DHRS1, DHRS11, DIAPH3, DLGAP5, DMBX1, DMKN, DMPK, DNAAF3, DNAJA2, DNAJB1, DNAJB4, DNAJB5, DNM1L, DONSON, DPF1, DPM2, DRAP1, DRC10, DSCC1, DSN1, DTL, DUSP1, DUSP2, DUSP22, DUSP23, DUSP8, DUT, DVL1, DXO, DYNC2I2, DYNLT3, E2F1, E2F2, E2F7, EBP, ECI1, ECSIT, EDA, EDN2, EEIG2, EGR1, EHBP1L1, EIF1, EIF1B, EIF2B2, EIF2D, EIF2S2, EIF3F, EIF3K, EIF3L, EIF4B, EIF4EBP1, ELF3, ELP5, EMC6, EMP2, ENHO, EPHA2, EPHB3, EPHX1, EPN1, ESRRA, ETHE1, ETNK2, ETV3, EVA1B, EXO1, EXOSC8, EXOSC9, FA2H, FAHD2A, FAHD2B, FAM131A, FAM131C, FAM161A, FAM177A1, FAM3A, FAM81A, FANCA, FANCE, FANCG, FANCI, FBXO16, FBXO22, FBXO36, FBXO38, FCHSD2, FDFT1, FDPS, FDXR, FEN1, FERMT2, FGFR4, FH, FHIP1B, FKBP14, FKBP8, FLOT1, FOSL1, FOXK1, FOXO6, FRAT2, FRRS1, FURIN, FXR2, FXYD5, G6PD, GAD1, GADD45B, GADD45GIP1, GAL, GALNT14, GALT, GAMT, GCHFR, GCNT2, GGH, GID4, GINS1, GINS2, GJC3, GKAP1, GLO1, GLRX, GLS2, GLTP, GLUL, GLYCTK, GMNN, GNAI3, GNAL, GNAZ, GNB2, GNB5, GOLT1A, GOT1, GOT2, GPAA1, GPD1L, GPR108, GPR137, GPSM2, GPX8, GRB7, GRK6, GSK3A, GSTO1, GTF2A2, GTF2E2, GTPBP1, GUSB, H1-0, H1-10, H1-2, H2AX, H2AZ2, H2BC11, H2BC17, HABP4, HAGH, HBEGF, HCN3, HELLS, HERPUD1, HES1, HES4, HINT1, HINT2, HINT3, HJURP, HMCES, HMGA1, HMGB1, HMGN5, HOXC13, HPCAL4, HPD, HPN, HPSE, HROB, HS3ST6, HSBP1, HSD17B6, HSP90AA1, HSPA12A, HSPA1B, HSPA5, HSPB1, HSPB8, HTR3A, HYAL1, ICAM5, ID2, ID3, IDI1, IER2, IER3, IER5, IFFO2, IFI27L1, IFITM2, IFITM3, IGFBP2, IGFLR1, IL1RAP, IL22RA1, IMPA2, INF2, INPP5J, INSIG1, IP6K2, IQCK, IQGAP2, IQGAP3, IRF2BPL, IRF7, ISYNA1, ITGB3BP, ITM2C, ITPKA, ITPRIP, ITSN2, JDP2, JMJD6, JUN, JUNB, JUND, KAT8, KCMF1, KCNH2, KCNIP3, KCNJ11, KCNK1, KCNRG, KCNS3, KIAA0930, KIF18B, KIF1A, KIF22, KIF26A, KIF2C, KIFC1, KIFC3, KLF2, KLF3, KLF5, KLF6, KLF7, KLHL2, KLHL26, KLK4, KNSTRN, KPNA2, LAMB1, LAMTOR4, LARP6, LATS2, LCN2, LDHB, LDLR, LHX2, LIG1, LITAF, LMF2, LMNB2, LPL, LRP11, LRRC28, LRRC49, LSM3, LSM4, LY6E, LYSMD2, MACROD1, MAD2L1, MAD2L2, MADCAM1, MAFA, MAGEA1, MAGED2, MAGEF1, MAL2, MAMLD1, MAN2A2, MAP3K10, MAP4K2, MAP7D1, MAPK9, MAPRE2, MARK4, MAZ, MBOAT1, MCL1, MCM3, MCM5, MDH2, MEAF6, MED21, MED25, MED9, MELK, METTL21A, METTL4, MFHAS1, MGLL, MICB, MID1IP1, MID2, MIS18A, MKI67, MLX, MLXIPL, MMD, MMS22L, MND1, MNS1, MORF4L1, MORN3, MORN4, MOSPD3, MPP3, MPV17L2, MPZL3, MRPL11, MRPL28, MRPL33, MRPL34, MRPL38, MRPL41, MRPL48, MRPL49, MRPL52, MRPS5, MRPS6, MSL1, MSMO1, MSN, MTFR1, MTFR2, MTHFD2, MTHFD2L, MTO1, MTUS1, MVB12A, MXD3, MYADM, MYBL1, MYBL2, MYG1, MYL6B, MYO1B, MYPOP, NAA38, NAA40, NANS, NAPB, NARS1, NBL1, NCAPG2, NDE1, NDEL1, NDUFA1, NDUFA2, NDUFAF2, NDUFB6, NDUFB7, NDUFB9, NDUFC1, NDUFS8, NDUFV2, NENF, NEURL1B, NFKBIA, NGRN, NIF3L1, NINJ1, NIPA1, NIPAL3, NKX1-2, NKX6-1, NME1-NME2, NMU, NOTUM, NPDC1, NPPC, NPTX2, NPW, NQO1, NR1D1, NR2F6, NRAS, NRGN, NRM, NRTN, NSMCE2, NSMCE4A, NT5DC2, NT5M, NTAN1, NUF2, NUP62CL, NUP85, NXT1, OAZ1, OAZ2, OPN1SW, ORC1, OSBPL6, OSER1, OST4, OXA1L, OXLD1, P4HTM, PA2G4, PAAF1, PABIR2, PACSIN1, PALLD, PANK1, PAPSS1, PAQR4, PARPBP, PBK, PCGF5, PCIF1, PCK2, PCMT1, PCNA, PDE4DIP, PDSS2, PEBP1, PEDS1, PEG10, PELI2, PEMT, PER1, PGF, PGP, PHF1, PHF13, PHF19, PHGDH, PHKG2, PHLDA3, PHOSPHO1, PHTF2, PI4K2A, PIGK, PIGT, PIM1, PIM3, PIN1, PIP4K2C, PITPNM1, PKMYT1, PKN1, PLCD1, PLCD3, PLCXD1, PLD2, PLEK2, PLEKHB2, PLK1, PLK3, PLXND1, PMAIP1, PML, PMM1, PNKP, PNLIPRP3, PNN, PNPLA6, PNPLA8, POC1A, POLA2, POLD1, POLE3, POLG, POLQ, POLR2G, POLR3K, POMZP3, PON2, PPDPF, PPIH, PPM1G, PPM1J, PPP1R15B, PPP1R16A, PPP1R1B, PPP2CB, PPP2R3B, PPP2R5D, PRAF2, PRC1, PRDX6, PRKAB1, PRKACA, PRKCI, PROCR, PROM2, PRPF38B, PRPS1, PRR14, PRRG2, PRRT2, PRSS16, PRSS22, PRUNE2, PSAT1, PSCA, PSMB3, PSMB6, PSMC3IP, PSMD2, PSMD7, PSMG2, PTMS, PTTG1, PXMP2, PYGL, QRSL1, RAB12, RAB13, RAB26, RAB3A, RAB3B, RAB3IP, RAB40C, RABAC1, RABGEF1, RAC1, RACGAP1, RAD21, RAD23A, RAD51, RAD51C, RAD54B, RAD54L, RAET1G, RAI14, RALA, RAMP1, RAP1GDS1, RARG, RASD1, RASSF5, RBBP7, RBM15, RBM24, RBPMS2, RCAN1, RCCD1, RCN3, RECQL4, REEP2, RFC3, RFC4, RFC5, RFX5, RGL2, RGMA, RHBDD2, RHEBL1, RHOD, RHOT1, RHOU, RILPL2, RIOK3, RLN2, RMI2, RMND5B, RNASEH2C, RNF167, RNF19B, RNF26, RNPEP, ROBO3, RPA3, RPL10, RPL11, RPL22, RPL22L1, RPL23A, RPL26, RPL28, RPL30, RPL32, RPL37, RPL37A, RPL38, RPL3L, RPL7, RPL8, RPL9, RPLP1, RPLP2, RPP21, RPRD1A, RPS11, RPS12, RPS16, RPS17, RPS19, RPS23, RPS24, RPS26, RPS27A, RPS28, RPS29, RPS3, RPS3A, RPS5, RPS6KA1, RPS6KL1, RPSA, RRAGC, RRM1, RRM2, RSRC2, RUSC1, RWDD1, S100A13, SAC3D1, SACK1D, SAE1, SAP30L, SAXO4, SAXO6, SCAP, SCARA3, SCML1, SCPEP1, SCRN2, SCYL1, SDC1, SDC4, SDHAF1, SDHB, SDHD, SEC13, SEC14L1, SEC24D, SEMA6B, SEPHS1, SERINC1, SERINC3, SERPINE2, SF3A2, SF3B2, SF3B5, SFN, SH2D3C, SHISA4, SHPK, SIAH2, SIVA1, SIX2, SKA1, SLAIN1, SLC17A5, SLC19A2, SLC1A3, SLC1A4, SLC1A5, SLC25A12, SLC25A20, SLC25A25, SLC25A3, SLC25A33, SLC25A35, SLC25A42, SLC25A6, SLC27A4, SLC2A8, SLC30A5, SLC33A2, SLC35E4, SLC36A4, SLC39A10, SLC43A1, SLC44A2, SLC45A1, SLC4A11, SLC51A, SLC6A9, SLPI, SMDT1, SMYD2, SNAI1, SNAI3, SNAP47, SNAPC2, SNRNP70, SNRPA1, SNRPB, SNRPC, SNRPD2, SNTA1, SNX7, SOAT1, SORBS3, SPA17, SPC24, SPCS1, SPG21, SRGAP2, SRP68, SRRM3, SRSF4, SSRP1, ST6GALNAC4, STARD10, STEAP3, STIL, STING1, STK11, STMN1, STRBP, STRN4, STX16, STX2, STXBP2, SUCLA2, SUCLG1, SULT2B1, SUMO1, SUMO2, SUV39H1, SYBU, SYCE2, TACR2, TACSTD2, TAF13, TAF5, TAF6, TAGLN2, TBC1D1, TBC1D10A, TCEA3, TCEAL3, TCF19, TCP11L1, TEAD1, TECR, TESK1, TESK2, TEX30, TFE3, TFPT, THAP3, THOC3, THRSP, TIMELESS, TK1, TLE2, TLE6, TMCC2, TMED3, TMED9, TMEM106C, TMEM11, TMEM120A, TMEM160, TMEM218, TMEM219, TMEM223, TMEM230, TMEM38B, TMEM39A, TMEM41B, TMEM54, TMEM87A, TMEM8B, TMEM92, TMSB15A, TMT1A, TMUB2, TNFRSF18, TNFRSF1A, TNFSF9, TNS4, TOMM7, TOP2A, TPGS1, TPRN, TPT1, TPX2, TRAF4, TRAPPC5, TRIM2, TRIM36, TRIP10, TRMT11, TROAP, TRPM4, TSC22D3, TSLIG3C, TSPAN13, TSPAN3, TSPAN33, TSPAN7, TSPYL2, TTC23, TTC7B, TTF2, TTL, TUB, TUBG1, TUSC2, TVP23B, TXNDC17, TXNIP, TYMS, TYRO3, UBA52, UBAC2, UBALD2, UBE2H, UBE2S, UBE2T, UBE3C, UBXN1, UBXN11, UFSP2, ULBP2, UQCC2, UQCR10, UQCRB, UQCRC1, UROD, USP2, USP39, VPS37D, WAS, WDR45, WIPI1, WNK2, WRAP53, WSB2, XRCC1, YARS1, YKT6, YWHAE, YWHAZ, YY1, ZBED11, ZBTB11, ZBTB2, ZC3H12A, ZCCHC17, ZCCHC24, ZDHHC2, ZFP36, ZFYVE19, ZNF205, ZNF444, ZNF581, ZNF599, ZNF771, ZNF787, ZNG1E, ZNHIT1, ZP3, ZRSR2, ZWILCH

Column: ADVS-12-e01284-s001.xlsx-Figure_3I-NFIB_cut_tag_binding_KD_BCL6_down-regulated_genes
Genes (1069): ABCB6, ABCC5, ABCG1, ABHD3, ABHD4, ABTB1, ACAA1, ACADS, ACBD3, ACOX2, ACOX3, ACSF2, ACSL1, ACSL5, ACSS1, ACSS2, ACTA2, ACTG1, ADAM7, AEN, AFMID, AGAP3, AGFG2, AGR2, AGT, AGTRAP, AHCYL1, AHNAK, AKAP5, AKAP8L, AKR1A1, ALDH2, ALDH3B2, ALDH4A1, ALPK3, AMHR2, AMPD2, ANAPC11, ANG, ANGPTL4, ANKRD10, ANKRD13D, ANKRD22, ANKRD9, ANXA5, ANXA9, AP1B1, AP2S1, APEX2, APMAP, APOA1, APOBEC3B, APOD, APOL3, ARAF, ARAP3, ARFGAP3, ARG2, ARHGAP26, ARHGAP35, ARHGEF3, ARL6IP5, ARPC1A, ARPC1B, ARRB1, ARRDC1, ASB8, ASNS, ASRGL1, ASS1, ASTN2, ATF3, ATF4, ATG4A, ATG4D, ATN1, ATP13A2, ATP1A1, ATP1B1, ATP2A3, B3GNT2, B4GALT3, BAK1, BAMBI, BAZ1B, BCAR1, BCL3, BDH2, BIK, BKGD, BLNK, BLOC1S1, BLVRA, BLVRB, BNIP1, BPGM, BRD2, BRI3, BRK1, BTG3, BTN2A2, C12orf57, C12orf75, C15orf61, C18orf54, C19orf81, C1orf210, C9orf152, CA1, CA8, CAB39L, CALM3, CALU, CAMK1, CAMSAP3, CANT1, CAPN2, CAPN5, CAPZB, CASP7, CBR3, CCDC12, CCDC160, CCDC167, CCDC83, CCDC9, CCDC92, CCL2, CCL20, CCL8, CCNB1IP1, CCND3, CCNG1, CCNO, CD276, CD70, CD82, CD9, CD99, CDC20, CDC23, CDC26, CDC42EP1, CDC42EP4, CDC45, CDK18, CDK2AP1, CDK2AP2, CDKN1A, CDKN2B, CDKN2D, CDR2, CDR2L, CEL, CELF4, CENPH, CEP19, CEPT1, CGNL1, CHI3L1, CIB2, CIC, CIZ1, CKMT1A, CKMT1B, CKS2, CLDN3, CLDN4, CLEC7A, CLGN, CLK1, CLK4, CLMB, CLPP, CLU, CMBL, CMTM6, CMTM8, CNOT8, COL1A1, COMTD1, COPE, COPG1, CORO2A, COX14, COX6A1, COX6C, COX8A, CPAP, CPNE1, CPT1A, CRAT, CREBZF, CREG1, CRIPT, CRISPLD2, CRYAB, CRYZ, CSRNP1, CSRP1, CSTA, CTSH, CTSV, CTSZ, CUEDC1, CUTA, CWC27, CXXC5, CXorf38, CYP27B1, CYP4F11, CYP4Z1, CYSTM1, DACT3, DAP, DAPK2, DAXX, DBI, DCAF12, DCAF5, DDB2, DDIT4, DDO, DDR1, DEDD2, DEF6, DEGS1, DEGS2, DENND2B, DENND3, DENND4C, DEPDC4, DERL3, DGAT1, DGKA, DGUOK, DHCR24, DHPS, DIO1, DLX2, DNAJB1, DNASE1, DOK4, DONSON, DPP7, DRAM1, DRAP1, DRC10, DSN1, DUSP1, DUSP10, DUSP2, DUSP5, DUSP8, DVL1, DYRK1B, E2F1, EBP, ECH1, ECSIT, EDN2, EEIG1, EEPD1, EFNB1, EGF, EGFL7, EGR1, EHBP1L1, EIF2B2, EIF4EBP1, EIF4EBP2, ELF3, ELMO3, ELN, ELOVL7, EMP2, ENHO, ENTPD7, EPAS1, EPHA2, EPHB3, EPHB6, EPHX1, EPN1, EPS8L2, ERBB2, ERP44, ERRFI1, ETFA, ETFB, ETNK2, ETV3, EVA1B, F11R, F2RL1, FA2H, FAM131C, FAM174B, FAM177A1, FAM20C, FAM222A, FAM3A, FANCE, FANCG, FAR2, FAS, FASN, FAXDC2, FBXO16, FBXO22, FBXO33, FBXO36, FBXO38, FDFT1, FDXR, FGFR3, FKBP14, FKBP1A, FKBP4, FKBP8, FOXM1, FOXO6, FRAT2, FRMPD2, FRRS1, FRY, FURIN, FXYD3, FYRD1, GAB2, GABARAPL1, GABARAPL2, GADD45B, GAL, GALK1, GALNT10, GALNT11, GALT, GAS2L1, GCNT1, GCNT2, GDF15, GDNF, GFUS, GGCT, GINS2, GJB1, GJB2, GJC3, GLIPR2, GLIS2, GLP2R, GLRX, GLTP, GLUL, GLYCTK, GMPPA, GMPR, GNAZ, GNB1L, GNB5, GNMT, GOLGA5, GOLM2, GOLT1A, GOLT1B, GOT1, GOT2, GPBP1, GPD1L, GPNMB, GPR108, GRB7, GSR, GSTO1, GSTT1, GTF2E2, GTPBP1, GUCD1, H1-0, H2AJ, HBEGF, HCN3, HDAC5, HEG1, HELLS, HERC5, HERPUD1, HES1, HIP1, HIVEP3, HMGCS1, HMGCS2, HMGXB3, HOXC13, HPCAL4, HPD, HPN, HPR, HPSE, HRCT1, HSBP1, HSD17B6, HSD17B8, HSPA1B, HSPA5, HSPB1, HSPB8, HTR3A, HTRA1, HYAL1, ID2, ID3, IDH1, IDI1, IER2, IER3, IER5, IFFO2, IFIH1, IFITM2, IFT25, IFT57, IGFBP2, IGSF3, IGSF8, IL22RA1, IMMT, IMPA2, IMPDH2, INF2, INPP5J, INSIG1, IQCK, IQSEC2, IRF2BPL, IRF6, IRF7, ISYNA1, ITGA3, ITPKA, ITPR3, ITPRIP, ITSN2, JAG1, JDP2, JMJD6, JUN, JUNB, JUND, JUP, KAT7, KCMF1, KCNH2, KCNIP3, KCNJ11, KCNK1, KCNS3, KDELR2, KDELR3, KIAA0930, KIFC3, KLF10, KLF2, KLF4, KLF5, KLF6, KLF7, KLF9, KREMEN1, KRT18, KRT80, LAMB3, LARP6, LCP1, LDHD, LDLR, LDLRAD1, LENG1, LEO1, LGMN, LHX2, LIPH, LITAF, LMAN1, LMNA, LMTK3, LONP2, LPL, LPXN, LRG1, LRIG1, LRP10, LRRC28, LRRC59, LRRFIP2, LSM1, LSM12, LYNX1, MACROD1, MAFA, MAFF, MAGED2, MAMLD1, MAN2A2, MANBA, MANF, MAP2K3, MAP3K14, MAP3K3, MAP3K8, MAP7D1, MAPK6, MAPK8, MAPKAPK2, MARK3, MAST2, MATN2, MB, MBD2, MBNL2, MCL1, MEAF6, MED15, MEF2D, MERTK, MEST, MFGE8, MFHAS1, MFSD2A, MGLL, MGST1, MID1IP1, MID2, MIDN, MLEC, MLXIPL, MMP13, MMP14, MMP15, MND1, MNX1, MOB2, MOGAT2, MPP3, MPV17, MPV17L2, MPZL3, MR1, MRPL41, MRPS5, MRPS6, MSMB, MSMO1, MSX2, MTFR1, MVB12A, MXD4, MYBL2, MYH14, MYL12A, MYL12B, MYO15B, MYO1B, MYO1D, NAAA, NABP2, NANS, NBL1, NCEH1, NCOA3, NCOA6, NCOA7, NDE1, NDRG4, NDUFB9, NDUFS7, NDUFS8, NDUFV2, NEK2, NENF, NEU1, NEURL1B, NFAT5, NFIL3, NFKBIA, NHERF1, NHSL3, NINJ1, NKX1-2, NME1-NME2, NOSTRIN, NPTX2, NPTXR, NQO1, NR1D1, NR4A1, NRBF2, NSF, NTAN1, NUAK2, NUCB2, NUDT8, NUP210, NXPH4, OAF, OAS1, OAZ3, ONECUT2, OPTN, ORMDL3, OSER1, OVGP1, PAAF1, PACS1, PACSIN1, PACSIN2, PAK4, PALLD, PANX2, PAQR4, PAQR5, PCBD1, PCCA, PCK2, PCMT1, PCNA, PCSK7, PDE4DIP, PDGFRL, PDIA5, PDLIM1, PDSS2, PEBP1, PEBP4, PEDS1, PEG10, PELI2, PER1, PGC, PGF, PGM3, PGP, PHF1, PHF13, PHGDH, PHKG2, PHLDA2, PHLDA3, PI3, PIGQ, PIGT, PIK3AP1, PIM1, PIM3, PIP, PITPNM1, PKIB, PKMYT1, PLA2G5, PLCD1, PLCD3, PLCXD1, PLD2, PLD3, PLEK2, PLEKHD1, PLEKHF1, PLEKHO2, PLGRKT, PLK2, PLK3, PLLP, PLXND1, PML, PNKP, PNLIPRP3, PNPLA2, PNPLA6, PNPLA8, POLG, PPARD, PPDPF, PPM1G, PPM1J, PPP1R14C, PPP1R15B, PPP1R16A, PPP1R1B, PPP2CB, PPP2R2D, PPP2R3B, PPP2R5D, PPP3CC, PRCP, PRDM10, PRDX1, PRDX6, PRKAB1, PRKCD, PRKCH, PROCR, PROM2, PRPF38B, PRPS1, PRPS2, PRR15, PRRG4, PRSS22, PRSS8, PSCA, PSD3, PSMB3, PSMB9, PTGES, PTGS1, PTK2B, PTMS, PTPRU, PUSL1, PXMP2, R3HDM2, RAB13, RAB17, RAB1A, RAB22A, RAB26, RAB27A, RAB27B, RAB3GAP1, RAB3IP, RAB43, RAB5A, RAB5B, RAB9A, RABAC1, RAD54L, RALA, RAMP1, RAP1GAP, RAPGEF3, RAPGEFL1, RARA, RARG, RASD1, RASL11A, RASSF5, RBM15, RBM39, RBP5, RBPMS, RCAN1, RCC1, REEP6, RELB, RETSAT, RFC4, RFFL, RFX1, RFX2, RGL2, RGMA, RGS10, RHBDD2, RHBDL2, RHOB, RHOC, RHOD, RHOG, RHOV, RILPL2, RIMS3, RMI2, RNASEH2C, RNF13, RNF181, RNF187, RNF19B, RNPEP, ROBO3, RPL18A, RPL28, RPL39, RPL3L, RPLP1, RPLP2, RPS19, RPS23, RPS24, RPS27, RPS28, RPS29, RRAS, RRM2B, RSU1, RTN3, RTN4RL1, RUSC1, RWDD1, S100A10, S100A11, S100A13, S100A9, S100P, SAC3D1, SACK1E, SAMD4B, SAT1, SAXO4, SC5D, SCAP, SCARA3, SCML1, SCOC, SCPEP1, SCYL1, SDC1, SDC4, SDCBP, SDHB, SEC13, SEC14L1, SEC24A, SEC24D, SEC31A, SEC61B, SEL1L3, SELENBP1, SEMA3F, SERINC2, SERPINE2, SESN1, SF3A2, SFN, SFT2D2, SGMS2, SGSM3, SH2D3C, SH3BGRL3, SH3BP4, SH3YL1, SHB, SHISA4, SHKBP1, SHPK, SIAH2, SIDT2, SIRPA, SIX2, SLC1A3, SLC1A5, SLC25A20, SLC25A25, SLC25A33, SLC25A42, SLC2A4, SLC2A4RG, SLC2A8, SLC30A5, SLC31A1, SLC35E4, SLC45A1, SLC4A11, SLC50A1, SLC51A, SLC6A6, SLC6A9, SLC7A2, SLC7A8, SLC9A1, SLC9A7, SLC9D1, SLPI, SMCO4, SMIM20, SMPD2, SNAI1, SNN, SNRNP70, SNRPB, SNRPN, SNTA1, SNX7, SOAT1, SOCS1, SORBS3, SORD, SP2, SP6, SPATA18, SPC24, SPECC1, SPG21, SPSB1, SRD5A1, SRGAP2, SRGAP2B, SRP14, SRP68, SRPX, SRRM3, SRSF4, SSTR5, ST3GAL4, ST6GALNAC1, ST6GALNAC4, STAMBP, STARD10, STARD5, STAT3, STEAP3, STING1, STK11, STK17B, STOM, STX2, STX3, STXBP2, SULT2B1, SUMO2, SUN2, SWAP70, SYAP1, SYBU, SYNE3, SYTL4, SZRD1, TACC1, TACR2, TACSTD2, TAF5, TALDO1, TAOK3, TBC1D1, TBC1D10A, TBX10, TCEA2, TCEA3, TDRKH, TESK1, TESK2, TFE3, TFEB, TFF1, TFF3, TGFBR3, TGIF1, THAP3, THRSP, TIPE1, TJP3, TK1, TKT, TLE2, TLE3, TMC6, TMCC2, TMED10, TMED3, TMEM11, TMEM120A, TMEM160, TMEM184B, TMEM238, TMEM25, TMEM37, TMEM38A, TMEM38B, TMEM39A, TMEM53, TMEM54, TMEM63B, TMPRSS11E, TMPRSS13, TMSB15A, TMT1A, TNFAIP1, TNFAIP3, TNFRSF1A, TNFRSF1B, TNFSF10, TNFSF15, TNK2, TNPO3, TNS4, TOB1, TOP6BL, TPD52L1, TPGS1, TPM4, TRAF3IP2, TRAF4, TRERF1, TREX1, TRIB1, TRIM2, TRIM38, TRIM68, TRMT11, TRPM4, TSC22D3, TSC22D4, TSKU, TSPAN13, TSPAN3, TSPYL2, TTC23, TTLL6, TTR, TUBD1, TUBG2, TVP23B, TWF2, TWSG1, TXNIP, TXNRD2, TYRO3, UAP1, UBA52, UBAC2, UBALD2, UBAP1, UBC, UBE2H, UBTD1, UIMC1, ULBP2, UQCC2, UQCRC1, UROD, USP2, USP35, USP43, VAMP5, VAMP8, VASN, VDR, VSIG10, VSIG10L, WAS, WDR45, WDR72, WIPI1, WNK2, WNT7B, WSB2, XBP1, YBX2, YBX3, YIF1A, YIF1B, YPEL2, YWHAH, YY1, ZBTB5, ZC3H12A, ZDHHC14, ZFP36, ZFYVE19, ZNF219, ZNF385A, ZNF444, ZNF487, ZNF598, ZNF697, ZNF771, ZNF787, ZNF823, ZP3
